Paper: PMC3000434
Source: Rummagene, which extracts columns of genes from supplementary tables. Genes are given as human symbols even where the study used another organism, and not in the table's order.

Column: v1.xml-TABLE_2-Nearest_Gene
Genes (17): ADAMTSL3, ADH4, AGBL4, BICD1, DLEU7, DOK5, ERG, GARRE1, HOMER2, JADE3, MCM9, SHPK, SNRNP48, UACA, UGGT1, ZFHX3, ZNF618
